Paper: PMC5742900
Source: Rummagene, which extracts columns of genes from supplementary tables. Genes are given as human symbols even where the study used another organism, and not in the table's order.

Column: MI2017-3868545.nxml--Gene_symbol
Caption: same direction in HCAEC exposed to elderly and adult postprandial serum are listed in **Table 2**  Representative genes with greatest fold differences in HCAEC exposed to fasting or postprandial∗ serum from adult and elderly donorsCYP1A1GPR146FAM69BCALHM2SLC9A3R2HS1BP3RCCD1NR4A1RPP25NR4A3NF1EME2MDM2CDK8SMIM7BNC1GRPEL2PPM1ATUG1YEATS2
Genes (20): BNC1, CALHM2, CDK8, CYP1A1, DIPK1B, EME2, GPR146, GRPEL2, HS1BP3, MDM2, NF1, NHERF2, NR4A1, NR4A3, PPM1A, RCCD1, RPP25, SMIM7, TUG1, YEATS2
